Gene lists read by software from the paper's tables and supplementary files (Rummagene). Names were converted to human gene symbols, whatever the organism studied; row order is not kept.

Genes (15): POU1F1, POU2F1, POU2F2, POU2F3, POU3F1, POU3F2, POU3F3, POU3F4, POU4F1, POU4F2, POU4F3, POU5F1, POU5F2, POU6F1, POU6F2
Column: 12935_2024_3471_MOESM2_ESM.xlsx-Table_S5-Supplementary_tables; 12935_2024_3471_MOESM2_ESM.xlsx-Table_S6-Supplementary_tables

Paper: PMC11316379
